Paper: PMC8073710
Gene lists read by software from the paper's tables and supplementary files (Rummagene). Names were converted to human gene symbols, whatever the organism studied; row order is not kept.

Column: ijms-22-04187.nxml--Transcription_Factors
Caption: (APIP), which inhibits pyroptosis and apoptosis, both of which are responses to Salmonella infection (**Table 2**)  Examples of selective pressures acting on TFBSsAPIPACKR1IFN-γMC1RMDM2TAS1R3SLC4A10
Genes (5): TCF4, HSF1, SMAD3, ZNF143, FOXA1
